Paper: PMC12075577
Gene lists read by software from the paper's tables and supplementary files (Rummagene). Names were converted to human gene symbols, whatever the organism studied; row order is not kept.

Column: 41598_2025_86397_MOESM1_ESM.xlsx-Sheet1-A3GALT2
Genes (1707): A4GALT, AACS, AADAT, AANAT, AARS1, AARS2, AASDHPPT, AASS, ABAT, ABHD14A-ACY1, ABHD16A, ABO, ACAA1, ACAA2, ACACA, ACACB, ACAD8, ACADL, ACADM, ACADS, ACADSB, ACADVL, ACAT1, ACAT2, ACER1, ACER2, ACER3, ACHE, ACLY, ACMSD, ACO1, ACO2, ACOT1, ACOT12, ACOT2, ACOT4, ACOT7, ACOT8, ACOX1, ACOX2, ACOX3, ACP1, ACP2, ACP5, ACSBG1, ACSBG2, ACSF3, ACSL1, ACSL3, ACSL4, ACSL5, ACSL6, ACSM1, ACSM2A, ACSM2B, ACSM3, ACSM4, ACSM5, ACSM6, ACSS1, ACSS2, ACSS3, ACY1, ACYP1, ACYP2, ADA, ADA2, ADCY1, ADCY10, ADCY2, ADCY3, ADCY4, ADCY5, ADCY6, ADCY7, ADCY8, ADCY9, ADH1A, ADH1B, ADH1C, ADH4, ADH5, ADH6, ADH7, ADI1, ADK, ADO, ADPGK, ADPRM, ADSL, ADSS1, ADSS2, AFMID, AGA, AGK, AGL, AGMAT, AGPAT1, AGPAT2, AGPAT3, AGPAT4, AGPAT5, AGPS, AGXT, AGXT2, AHCY, AHCYL1, AHCYL2, AK1, AK2, AK3, AK4, AK5, AK6, AK7, AK8, AK9, AKR1A1, AKR1B1, AKR1B10, AKR1B15, AKR1C1, AKR1C2, AKR1C3, AKR1C4, AKR1D1, AKR7A2, AKR7A3, AKR7L, ALAD, ALAS1, ALAS2, ALDH18A1, ALDH1A1, ALDH1A2, ALDH1A3, ALDH1B1, ALDH1L1, ALDH1L2, ALDH2, ALDH3A1, ALDH3A2, ALDH3B1, ALDH3B2, ALDH4A1, ALDH5A1, ALDH6A1, ALDH7A1, ALDH8A1, ALDH9A1, ALDOA, ALDOB, ALDOC, ALG1, ALG10, ALG10B, ALG11, ALG12, ALG13, ALG14, ALG2, ALG3, ALG5, ALG6, ALG8, ALG9, ALLC, ALOX12, ALOX12B, ALOX15, ALOX15B, ALOX5, ALOXE3, ALPG, ALPI, ALPL, ALPP, AMACR, AMD1, AMDHD1, AMDHD2, AMPD1, AMPD2, AMPD3, AMT, AMY1A, AMY1B, AMY1C, AMY2A, AMY2B, ANPEP, AOC1, AOC2, AOC3, AOX1, APIP, APRT, ARG1, ARG2, ARSA, ARSB, ASAH1, ASAH2, ASH1L, ASL, ASMT, ASMTL, ASNS, ASPA, ASPDH, ASPNAT, ASRGL1, ASS1, ATIC, ATP12A, ATP4A, ATP4B, ATP5F1A, ATP5F1B, ATP5F1C, ATP5F1D, ATP5F1E, ATP5MC1, ATP5MC2, ATP5MC3, ATP5ME, ATP5MF, ATP5MG, ATP5PB, ATP5PD, ATP5PF, ATP5PO, ATP6AP1, ATP6V0A1, ATP6V0A2, ATP6V0A4, ATP6V0B, ATP6V0C, ATP6V0D1, ATP6V0D2, ATP6V0E1, ATP6V0E2, ATP6V1A, ATP6V1B1, ATP6V1B2, ATP6V1C1, ATP6V1C2, ATP6V1D, ATP6V1E1, ATP6V1E2, ATP6V1F, ATP6V1G1, ATP6V1G2, ATP6V1G3, ATP6V1H, AUH, AWAT2, AZIN2, B3GALNT1, B3GALNT2, B3GALT1, B3GALT2, B3GALT4, B3GALT5, B3GALT6, B3GAT1, B3GAT2, B3GAT3, B3GLCT, B3GNT2, B3GNT3, B3GNT4, B3GNT5, B3GNT6, B3GNT7, B4GALNT1, B4GALNT2, B4GALNT3, B4GALNT4, B4GALT1, B4GALT2, B4GALT3, B4GALT4, B4GALT5, B4GALT6, B4GALT7, B4GAT1, BAAT, BBOX1, BCAT1, BCAT2, BCKDHA, BCKDHB, BCO1, BDH1, BHMT, BHMT2, BLVRA, BLVRB, BPGM, BPNT1, BPNT2, BST1, BTD, C1GALT1, C1GALT1C1, C1GALT1C1L, CA1, CA12, CA13, CA14, CA2, CA3, CA4, CA5A, CA5B, CA6, CA7, CA8, CA9, CAD, CAMKMT, CANT1, CARNMT1, CARNS1, CARS1, CARS2, CAT, CBR1, CBR3, CBR4, CBS, CD38, CDA, CDIPT, CDO1, CDS1, CDS2, CEL, CEPT1, CERK, CERS1, CERS2, CERS3, CERS4, CERS5, CERS6, CES1, CES2, CH25H, CHAC1, CHAC2, CHAT, CHDH, CHIA, CHIT1, CHKA, CHKB, CHPF, CHPF2, CHPT1, CHST1, CHST10, CHST11, CHST12, CHST13, CHST14, CHST15, CHST2, CHST3, CHST4, CHST6, CHST7, CHST8, CHST9, CHSY1, CHSY3, CHURC1-FNTB, CKB, CKM, CKMT1A, CKMT1B, CKMT2, CMAS, CMPK1, CMPK2, CNDP1, CNDP2, COASY, COLGALT1, COLGALT2, COMT, COQ2, COQ3, COQ5, COQ6, COQ7, COX10, COX11, COX15, COX17, COX4I1, COX4I2, COX5A, COX5B, COX6A1, COX6A2, COX6B1, COX6B2, COX6C, COX7A1, COX7A2, COX7A2L, COX7B, COX7B2, COX7C, COX8A, COX8C, COXFA4, COXFA4L2, CP, CPOX, CPS1, CPT1A, CPT1B, CPT1C, CPT2, CRLS1, CRPPA, CRYL1, CS, CSAD, CSGALNACT1, CSGALNACT2, CTH, CTPS1, CTPS2, CYB5R1, CYB5R2, CYB5R3, CYB5R4, CYB5R5, CYC1, CYCS, CYP11A1, CYP11B1, CYP11B2, CYP17A1, CYP19A1, CYP1A1, CYP1A2, CYP1B1, CYP21A2, CYP24A1, CYP26A1, CYP26B1, CYP26C1, CYP27A1, CYP27B1, CYP27C1, CYP2A13, CYP2A6, CYP2A7, CYP2B6, CYP2C18, CYP2C19, CYP2C8, CYP2C9, CYP2D6, CYP2D7, CYP2E1, CYP2F1, CYP2J2, CYP2R1, CYP2S1, CYP2U1, CYP2W1, CYP39A1, CYP3A4, CYP3A5, CYP3A7, CYP3A7-CYP3A51P, CYP46A1, CYP4F2, CYP4F3, CYP4F8, CYP51A1, CYP7A1, CYP7B1, CYP8B1, DAD1, DAO, DARS1, DARS2, DBH, DBT, DCK, DCT, DCTD, DCTPP1, DCXR, DDC, DDO, DDOST, DEGS1, DEGS2, DERA, DGAT1, DGAT2, DGKA, DGKB, DGKD, DGKE, DGKG, DGKH, DGKI, DGKK, DGKQ, DGKZ, DGLUCY, DGUOK, DHCR24, DHCR7, DHDDS, DHDH, DHFR, DHFR2, DHODH, DHRS11, DHRS3, DHRS4, DHRS4L2, DHRS9, DHTKD1, DLAT, DLD, DLST, DMGDH, DNMT1, DNMT3A, DNMT3B, DOLK, DOLPP1, DOT1L, DPAGT1, DPM1, DPM2, DPM3, DPYD, DPYS, DSE, DSEL, DTYMK, DUT, EARS2, EBP, ECHDC1, ECHS1, ECI1, ECI2, EHHADH, EHMT1, EHMT2, ELOVL1, ELOVL2, ELOVL3, ELOVL4, ELOVL5, ELOVL6, ELOVL7, ENGASE, ENO1, ENO2, ENO3, ENO4, ENOPH1, ENOSF1, ENPP1, ENPP2, ENPP3, ENPP4, ENPP6, ENPP7, ENTPD1, ENTPD2, ENTPD3, ENTPD4, ENTPD5, ENTPD6, ENTPD8, EOGT, EPHX1, EPHX2, EPRS1, ETHE1, ETNK1, ETNK2, ETNPPL, EXT1, EXT2, EXTL1, EXTL2, EXTL3, EZH1, EZH2, FADS2, FAH, FAHD1, FARS2, FARSA, FARSB, FASN, FBP1, FBP2, FCSK, FDFT1, FDPS, FECH, FGGY, FH, FHIT, FIG4, FKRP, FKTN, FLAD1, FMO1, FMO2, FMO3, FMO4, FMO5, FNTA, FNTB, FOLH1, FPGS, FPGT, FTCD, FUCA1, FUCA2, FUT1, FUT2, FUT3, FUT4, FUT5, FUT6, FUT7, FUT8, FUT9, FXN, G6PC1, G6PC2, G6PC3, G6PD, GAA, GAD1, GAD2, GADL1, GAL3ST1, GALC, GALE, GALK1, GALK2, GALM, GALNS, GALNT1, GALNT10, GALNT11, GALNT12, GALNT13, GALNT14, GALNT15, GALNT16, GALNT17, GALNT18, GALNT2, GALNT3, GALNT4, GALNT5, GALNT6, GALNT7, GALNT8, GALNT9, GALNTL5, GALNTL6, GALT, GAMT, GANAB, GANC, GAPDH, GAPDHS, GARS1, GART, GATB, GATC, GATM, GBA1, GBA2, GBA3, GBE1, GBGT1, GCAT, GCDH, GCH1, GCK, GCLC, GCLM, GCNT1, GCNT2, GCNT3, GCNT4, GCSH, GDA, GDPD1, GDPD3, GFPT1, GFPT2, GFUS, GGCT, GGCX, GGH, GGPS1, GGT1, GGT5, GGT6, GGT7, GK, GK2, GLA, GLB1, GLCE, GLDC, GLO1, GLS, GLS2, GLUD1, GLUD2, GLUL, GLYCTK, GM2A, GMDS, GMPPA, GMPPB, GMPR, GMPR2, GMPS, GNE, GNMT, GNPAT, GNPDA1, GNPDA2, GNPNAT1, GNS, GOT1, GOT1L1, GOT2, GPAA1, GPAM, GPAT2, GPAT3, GPAT4, GPCPD1, GPD1, GPD1L, GPD2, GPHN, GPI, GPLD1, GPT, GPT2, GPX1, GPX2, GPX3, GPX4, GPX5, GPX6, GPX7, GPX8, GRHPR, GSR, GSS, GSTA1, GSTA2, GSTA3, GSTA4, GSTA5, GSTK1, GSTM1, GSTM2, GSTM3, GSTM4, GSTM5, GSTO1, GSTO2, GSTP1, GSTT1, GSTT2, GSTT2B, GSTZ1, GUCY1A1, GUCY1A2, GUCY1B1, GUCY2C, GUCY2D, GUCY2F, GUK1, GUSB, GXYLT1, GXYLT2, GYG1, GYG2, GYS1, GYS2, H6PD, HAAO, HACD1, HACD2, HACD3, HACD4, HADH, HADHA, HADHB, HAGH, HAL, HAO1, HAO2, HARS1, HARS2, HCCS, HDC, HDDC2, HDDC3, HEPH, HEPHL1, HEXA, HEXB, HEXD, HGD, HGSNAT, HIBADH, HIBCH, HK1, HK2, HK3, HKDC1, HLCS, HMBS, HMGCL, HMGCLL1, HMGCR, HMGCS1, HMGCS2, HMOX1, HMOX2, HNMT, HOGA1, HPD, HPGD, HPGDS, HPRT1, HPSE, HPSE2, HS2ST1, HS3ST1, HS3ST2, HS3ST3A1, HS3ST3B1, HS3ST5, HS6ST1, HS6ST2, HS6ST3, HSD11B1, HSD11B1L, HSD11B2, HSD17B1, HSD17B10, HSD17B11, HSD17B12, HSD17B2, HSD17B3, HSD17B4, HSD17B6, HSD17B7, HSD17B8, HSD3B1, HSD3B2, HSD3B7, HTD2, HYAL1, HYAL2, HYAL3, HYAL4, HYI, HYKK, IARS1, IARS2, ICMT, IDH1, IDH2, IDH3A, IDH3B, IDH3G, IDI1, IDI2, IDNK, IDO1, IDO2, IDS, IDUA, IL4I1, IMPA1, IMPA2, IMPDH1, IMPDH2, INMT, INPP1, INPP4A, INPP4B, INPP5A, INPP5B, INPP5D, INPP5E, INPP5F, INPP5J, INPP5K, INPPL1, IPMK, IPPK, ISYNA1, ITPA, ITPK1, ITPKA, ITPKB, ITPKC, IVD, JMJD7-PLA2G4B, KARS1, KDSR, KHK, KL, KMO, KMT2A, KMT2B, KMT2C, KMT2D, KMT2E, KMT5A, KMT5B, KMT5C, KYAT1, KYAT3, KYNU, L2HGDH, L3HYPDH, LACC1, LALBA, LANCL1, LAP3, LARGE1, LARGE2, LARS1, LARS2, LBR, LCAT, LCLAT1, LCT, LDHA, LDHAL6A, LDHAL6B, LDHB, LDHC, LDHD, LFNG, LHPP, LIAS, LIPA, LIPC, LIPF, LIPG, LIPT1, LIPT2, LPCAT1, LPCAT2, LPCAT3, LPCAT4, LPGAT1, LPIN1, LPIN2, LPIN3, LPL, LRAT, LRTOMT, LSS, LTA4H, LTC4S, LYPLA1, LYPLA2, MAGT1, MAN1A1, MAN1A2, MAN1B1, MAN1C1, MAN2A1, MAN2A2, MAN2B1, MAN2B2, MAN2C1, MANBA, MAOA, MAOB, MARS1, MARS2, MAT1A, MAT2A, MAT2B, MBOAT1, MBOAT2, MBOAT7, MCAT, MCCC1, MCCC2, MCEE, MDH1, MDH2, ME1, ME2, ME3, MECOM, MECR, MFNG, MGAM, MGAM2, MGAT1, MGAT2, MGAT3, MGAT4A, MGAT4B, MGAT4C, MGAT4D, MGAT5, MGAT5B, MGLL, MGST1, MGST2, MGST3, MIF, MINPP1, MIOX, MLYCD, MMAB, MMUT, MOCOS, MOCS1, MOCS2, MOGAT1, MOGAT2, MOGAT3, MOGS, MPI, MPO, MPPE1, MPST, MRI1, MSMO1, MT-ATP6, MT-ATP8, MT-CO1, MT-CO2, MT-CO3, MT-CYB, MT-ND1, MT-ND2, MT-ND3, MT-ND4, MT-ND4L, MT-ND5, MT-ND6, MTAP, MTFMT, MTHFD1, MTHFD1L, MTHFD2, MTHFD2L, MTHFR, MTHFS, MTM1, MTMR1, MTMR14, MTMR2, MTMR3, MTMR4, MTMR6, MTMR7, MTMR8, MTR, MVD, MVK, NADK, NADK2, NADSYN1, NAGA, NAGK, NAGLU, NAGS, NAMPT, NANP, NANS, NAPRT, NARS1, NARS2, NAT1, NAT2, NAT8, NDST1, NDST2, NDST3, NDST4, NDUFA1, NDUFA10, NDUFA11, NDUFA12, NDUFA13, NDUFA2, NDUFA3, NDUFA5, NDUFA6, NDUFA7, NDUFA8, NDUFA9, NDUFAB1, NDUFB1, NDUFB10, NDUFB11, NDUFB2, NDUFB3, NDUFB4, NDUFB5, NDUFB6, NDUFB7, NDUFB8, NDUFB9, NDUFC1, NDUFC2, NDUFC2-KCTD14, NDUFS1, NDUFS2, NDUFS3, NDUFS4, NDUFS5, NDUFS6, NDUFS7, NDUFS8, NDUFV1, NDUFV2, NDUFV3, NEU1, NEU2, NEU3, NEU4, NFS1, NIT2, NME1, NME1-NME2, NME2, NME3, NME4, NME6, NME7, NMNAT1, NMNAT2, NMNAT3, NMRK1, NMRK2, NNMT, NNT, NOS1, NOS2, NOS3, NPL, NPR1, NPR2, NQO1, NSD1, NSD2, NSD3, NSDHL, NT5C, NT5C1A, NT5C1B, NT5C1B-RDH14, NT5C2, NT5C3A, NT5C3B, NT5DC4, NT5E, NT5M, NTPCR, NUDT12, NUDT13, NUDT16, NUDT2, NUDT5, NUDT9, NUS1, OAT, OCRL, ODC1, OGDH, OGDHL, OGT, OLAH, OPLAH, OSTC, OTC, OXCT1, OXCT2, OXSM, P4HA1, P4HA2, P4HA3, PAFAH1B1, PAFAH1B2, PAFAH1B3, PAFAH2, PAH, PAICS, PANK1, PANK2, PANK3, PAPSS1, PAPSS2, PARS2, PC, PCBD1, PCBD2, PCCA, PCCB, PCK1, PCK2, PCYOX1, PCYT1A, PCYT1B, PCYT2, PDE10A, PDE11A, PDE1A, PDE1B, PDE1C, PDE2A, PDE3A, PDE3B, PDE4A, PDE4B, PDE4C, PDE4D, PDE5A, PDE6A, PDE6B, PDE6C, PDE6D, PDE6G, PDE6H, PDE7A, PDE7B, PDE8A, PDE8B, PDE9A, PDHA1, PDHA2, PDHB, PDSS1, PDSS2, PDXK, PDXP, PEDS1, PEDS1-UBE2V1, PEMT, PFAS, PFKFB1, PFKFB2, PFKFB3, PFKFB4, PFKL, PFKM, PFKP, PGAM1, PGAM2, PGAM4, PGAP1, PGD, PGK1, PGK2, PGLS, PGM1, PGM2, PGM2L1, PGM3, PGP, PGS1, PHGDH, PHOSPHO1, PHOSPHO2, PHYKPL, PI4K2A, PI4K2B, PI4KA, PI4KB, PIGA, PIGB, PIGC, PIGF, PIGG, PIGH, PIGK, PIGL, PIGM, PIGN, PIGO, PIGP, PIGQ, PIGS, PIGT, PIGU, PIGV, PIGW, PIGX, PIGY, PIGZ, PIK3C2A, PIK3C2B, PIK3C2G, PIK3C3, PIK3CA, PIK3CB, PIK3CD, PIK3CG, PIKFYVE, PIP4K2A, PIP4K2B, PIP4K2C, PIP5K1A, PIP5K1B, PIP5K1C, PIP5KL1, PIPOX, PISD, PKLR, PKM, PLA1A, PLA2G10, PLA2G12A, PLA2G12B, PLA2G15, PLA2G1B, PLA2G2A, PLA2G2C, PLA2G2D, PLA2G2E, PLA2G2F, PLA2G3, PLA2G4A, PLA2G4B, PLA2G4C, PLA2G4D, PLA2G4E, PLA2G4F, PLA2G5, PLA2G6, PLA2G7, PLAAT2, PLAAT3, PLB1, PLCB1, PLCB2, PLCB3, PLCB4, PLCD1, PLCD3, PLCD4, PLCE1, PLCG1, PLCG2, PLCH1, PLCH2, PLCZ1, PLD1, PLD2, PLD3, PLD4, PLOD1, PLOD2, PLOD3, PLPP1, PLPP2, PLPP3, PLPP4, PLPP5, PMM1, PMM2, PMVK, PNLIP, PNLIPRP1, PNLIPRP2, PNLIPRP3, PNMT, PNP, PNPLA2, PNPLA3, PNPLA4, PNPLA6, PNPLA7, PNPO, POC1B-GALNT4, POFUT1, POFUT2, POGLUT1, POMGNT1, POMGNT2, POMK, POMT1, POMT2, PPA1, PPA2, PPAT, PPCDC, PPCS, PPOX, PPT1, PPT2, PRDM16, PRDM2, PRDM6, PRDM7, PRDM9, PRDX6, PRODH, PRODH2, PRPS1, PRPS1L1, PRPS2, PRUNE1, PRXL2B, PSAP, PSAPL1, PSAT1, PSPH, PSTK, PTDSS1, PTDSS2, PTEN, PTGDS, PTGES, PTGES2, PTGES3, PTGIS, PTGR1, PTGR2, PTGR3, PTGS1, PTGS2, PTS, PYCR1, PYCR2, PYCR3, PYGB, PYGL, PYGM, QARS1, QDPR, QPRT, QRSL1, RARS1, RARS2, RBKS, RCE1, RDH10, RDH11, RDH12, RDH13, RDH16, RDH5, RDH8, RENBP, RETSAT, RFK, RFNG, RGN, RIMKLA, RIMKLB, RPE, RPE65, RPEL1, RPIA, RPN1, RPN2, RRM1, RRM2, RRM2B, RXYLT1, SACM1L, SARDH, SARS1, SARS2, SAT1, SAT2, SC5D, SCLY, SCP2, SDHA, SDHB, SDHC, SDHD, SDR16C5, SDS, SDSL, SELENBP1, SELENOI, SEPHS1, SEPHS2, SEPSECS, SETD1A, SETD1B, SETD2, SETD7, SETDB1, SETDB2, SETMAR, SGMS1, SGMS2, SGPL1, SGPP1, SGPP2, SGSH, SHMT1, SHMT2, SHPK, SI, SIRT1, SIRT2, SIRT3, SIRT4, SIRT5, SIRT6, SIRT7, SLC27A5, SLC33A1, SMOX, SMPD1, SMPD2, SMPD3, SMPD4, SMS, SMYD1, SMYD2, SMYD3, SOAT1, SOAT2, SORD, SPAM1, SPHK1, SPHK2, SPR, SPTLC1, SPTLC2, SPTLC3, SQLE, SQOR, SRD5A1, SRD5A2, SRD5A3, SRM, SRR, ST20-MTHFS, ST3GAL1, ST3GAL2, ST3GAL3, ST3GAL4, ST3GAL5, ST3GAL6, ST6GAL1, ST6GAL2, ST6GALNAC1, ST6GALNAC2, ST6GALNAC3, ST6GALNAC4, ST6GALNAC5, ST6GALNAC6, ST8SIA1, ST8SIA5, STS, STT3A, STT3B, SUCLA2, SUCLG1, SUCLG2, SULT1E1, SULT2A1, SULT2B1, SUOX, SUV39H1, SUV39H2, SYNJ1, SYNJ2, TAFAZZIN, TALDO1, TARS1, TARS2, TARS3, TAT, TBXAS1, TCIRG1, TDO2, TECR, TH, THEM4, THEM5, THTPA, TIGAR, TK1, TK2, TKFC, TKT, TKTL1, TKTL2, TM7SF2, TMEM258, TMEM86B, TMLHE, TPH1, TPH2, TPI1, TPK1, TPMT, TPO, TREH, TRNP1, TST, TUSC3, TXNDC12, TXNRD1, TXNRD2, TXNRD3, TYMP, TYMS, TYR, TYRP1, UAP1, UAP1L1, UCK1, UCK2, UCKL1, UGCG, UGDH, UGP2, UGT1A1, UGT1A10, UGT1A3, UGT1A4, UGT1A5, UGT1A6, UGT1A7, UGT1A8, UGT1A9, UGT2A1, UGT2A2, UGT2A3, UGT2B10, UGT2B11, UGT2B15, UGT2B17, UGT2B28, UGT2B4, UGT2B7, UGT8, UMPS, UPB1, UPP1, UPP2, UQCR10, UQCR11, UQCRB, UQCRC1, UQCRC2, UQCRFS1, UQCRH, UQCRHL, UQCRQ, URAD, UROC1, UROD, UROS, UST, UXS1, VARS1, VARS2, VKORC1, VKORC1L1, VNN1, VNN2, WARS1, WARS2, XDH, XXYLT1, XYLB, XYLT1, XYLT2, YARS1, YARS2, ZMPSTE24

Column: 41598_2025_86397_MOESM3_ESM.xlsx-Sheet1-id
Genes (207): ACE2, ACSS2, ACTG2, ADAMTS1, AKR1B10, ALDH3A1, ALPK2, ANKRD29, ANXA13, APOL3, APOLD1, ARL5B, ART5, ATF3, AVPR1A, BACH2, C2CD4B, C9orf152, CA12, CADM2, CALML3, CCL2, CDH15, CEBPA, CEBPD, CH25H, CHST9, CNN1, CRYAA, CXCL10, CXCL2, CXCL9, CYP51A1, CYP7A1, DAO, DBP, DHRS13, DLK1, DNAJC12, DTNA, DUSP1, EDA2R, EDN2, EEF1A2, EFHD1, EGR1, EGR2, ELFN1, ENO3, EPHA2, EPO, ETS2, FABP4, FADS2, FAM107A, FAM111B, FAM9B, FASN, FAT1, FCAMR, FMO1, FNDC5, FOS, FOSB, FOSL1, FOSL2, FOXC1, FOXN4, FOXO1, FST, GADD45B, GADD45G, GAS6, GCK, GINS2, GPAM, GPD1, GPR88, GPRC5A, HAL, HAS2, HBEGF, HPRT1, ID4, IER3, IGFBP1, IGFBP2, IL1B, IL1RAP, IL1RN, IL32, IL6, INHBB, INHBE, IRS2, ISM1, JUN, JUNB, KCNE4, KCNK1, KLF11, KLF4, KLF6, KLHDC7A, LGALS3BP, LGALS4, LPL, LRFN5, LRRC31, LSS, MAFF, MAMDC4, MAP3K8, MB, MCM2, MCM5, ME1, MEP1B, MKX, MOGAT2, MVD, MVK, MYOM1, NAMPT, NFIL3, NNMT, NOL4, NPM2, NR4A1, NR4A2, NR4A3, OGN, OLFM2, OXT, P4HA1, PAQR4, PCK1, PDE11A, PEG10, PELI2, PHLDA1, PIM1, PIM3, PLCH2, PNPLA3, PNRC1, PPARGC1A, PPP1R15A, PPP1R3C, PRRX1, PTGS2, PTX3, PZP, RAB26, RASD1, RBMS1, RGS1, RGS2, RHOB, RND1, RNF43, RTP3, S100A12, SCD, SCUBE1, SDC4, SEC14L4, SERPINE1, SIM1, SLC12A1, SLC19A2, SLC22A7, SLC25A25, SLC6A2, SLITRK3, SOCS1, SOCS2, SOCS3, SORCS2, SPATA18, SPHK2, SPINK1, SPP1, SQLE, STMN2, SULF2, SUSD2, SYT7, TCAP, THBS1, THRSP, TMEM169, TMEM45B, TMEM63A, TP53I3, TREH, TREM2, TRIB1, TSPAN13, TYMS, UBD, VIL1, ZC3H12A, ZFAND5, ZFP36, ZNF331, ZWINT

Column: 41598_2025_86397_MOESM4_ESM.xlsx-Sheet1-Name
Genes (539): AASS, ABCB4, ABCC6, ABCG8, ABHD8, ACE2, ACOT2, ACP5, ACSF2, ACSS2, ACTG2, ADAMTS1, ADH4, ADH6, ADM, ADRB2, AFM, AJUBA, AKR1B10, AKR1C2, AKR1D1, ALDH1A1, ALDH1B1, ALDH3A1, ALDOC, ALPK2, AMBP, ANGPTL4, ANGPTL8, ANKRD29, ANKRD37, ANO1, ANO10, ANXA13, ANXA9, APOL3, APOLD1, ARL5B, ARMC6, ART5, ASRGL1, ATF3, ATP6V0D1, ATP6V0E2, AVPR1A, BACH2, BBOX1, BCL6, BTG2, BTN3A3, C11orf96, C1QA, C1QC, C21orf91, C2CD4A, C2CD4B, C9orf152, C9orf72, CA12, CACNA1H, CADM2, CALCA, CARD16, CAT, CCL2, CCN1, CCN2, CCNL1, CD151, CD163L1, CD36, CD52, CD74, CDC45, CDH1, CDH15, CDHR2, CDHR5, CEBPA, CEBPB, CEBPD, CFAP221, CH25H, CHAC1, CHID1, CHRDL1, CHRDL2, CHST9, CISH, CLDN3, CLEC1B, CLEC3B, CLTRN, CNDP1, CNIH3, CNN1, COL3A1, COL5A3, COL9A3, COQ10A, COQ10B, CORO1B, CPA3, CPEB3, CPEB4, CPN1, CPVL, CREM, CRHBP, CRP, CRYAA, CRYM, CSRNP1, CTSG, CTSZ, CWH43, CXCL10, CXCL14, CXCL2, CXCL8, CXCL9, CXCR4, CYB5D1, CYB5R2, CYP11A1, CYP1A1, CYP2C19, CYP4F22, CYP51A1, CYP7A1, DAO, DBP, DCN, DEFB1, DGAT1, DGAT2, DHCR7, DHRS13, DHRS7, DIO1, DLK1, DMTN, DNAJC12, DNAJC22, DNASE1L3, DOK7, DPP4, DPYS, DTNA, DUSP1, DUSP10, DUSP5, DUSP6, EBLN2, EDA2R, EDN2, EEF1A2, EFHD1, EGR1, EGR2, EGR3, EHHADH, ELFN1, ELL2, ENHO, ENO3, ENPP2, ENPP7, EPHA2, EPO, ERBB2, ESPN, ETNPPL, ETS2, FAABTP, FABP4, FADS1, FADS2, FAH, FAM107A, FAM111B, FAM151A, FAM167B, FAM177B, FAM76B, FAM9B, FANCC, FASN, FAT1, FBXO2, FBXO8, FCAMR, FCN3, FDFT1, FDPS, FETUB, FMO1, FMO3, FNDC3B, FNDC4, FNDC5, FOS, FOSB, FOSL1, FOSL2, FOXC1, FOXN4, FOXO1, FREM2, FST, FUNDC2, GADD45A, GADD45B, GADD45G, GALK1, GAREM1, GAS6, GATA6, GCK, GGT1, GHR, GINS2, GJA1, GPAM, GPAT3, GPD1, GPR88, GRAMD4, GSTA1, GSTA3, GSTT1, GSTZ1, HAL, HBA2, HBB, HBEGF, HDHD3, HLA-DPA1, HLA-DPB1, HLA-DQA1, HLA-DRA, HLA-DRB3, HMCN1, HMGCS2, HPGD, HPRT1, HSD17B11, HSD17B13, HSPA1A, HSPA1B, ID2, ID4, IER2, IER3, IFI27, IFIT1, IFIT3, IGFBP1, IGFBP2, IGFL3, IGSF9, IL1B, IL1RAP, IL1RN, IL22RA1, IL32, IL6, INHBB, INHBC, INHBE, INPP1, IP6K3, IRF8, IRS2, ISM1, IVNS1ABP, JUN, JUNB, KCNB1, KCNK1, KCNN2, KIF1A, KLF11, KLF13, KLF4, KLF6, KRT7, KRTCAP3, KYNU, LCN2, LDLR, LECT2, LGALS1, LGALS3BP, LGALS4, LIPA, LOC102724428, LPL, LRFN5, LRG1, LRRC31, LSM7, LSS, LURAP1L, MAFF, MAMDC4, MAP1LC3A, MAP1LC3B, MAP3K8, MB, MCL1, MCM2, MCM5, ME1, MEP1B, MET, MKX, MLIP, MMRN1, MOGAT2, MRGPRF, MROH2A, MSN, MT1A, MT1B, MT1M, MUC3A, MVD, MVK, MXD4, MYC, MYO5B, MYOM1, NAMPT, NEK8, NFIL3, NFKBIZ, NHLRC1, NINL, NKRF, NNMT, NOL4, NOTUM, NPM2, NR4A1, NR4A2, NR4A3, NSDHL, NYNRIN, OAS1, OAT, OGN, OLFM2, OSGIN1, OTC, OXT, P2RY2, P4HA1, PAQR4, PCDH20, PCK1, PDE11A, PEG10, PELI1, PELI2, PEMT, PEPD, PFKL, PGLYRP2, PHLDA1, PIM1, PIM3, PIPOX, PKLR, PLD3, PLIN1, PLOD2, PNPLA3, PNRC1, POLR2E, PPARGC1A, PPIF, PPM1K, PPP1R15A, PPP1R3C, PPP1R3G, PPP2R1B, PRAMEF10, PRAP1, PRRX1, PSMB10, PTGS2, PTX3, PZP, QPRT, RAB26, RAB27A, RAMP1, RASD1, RBMS1, RBP5, RCL1, RDH11, RDH12, RDH16, REEP6, RETREG1, RGCC, RGS1, RGS2, RHOB, RLN2, RNASE1, RND1, RND3, RNF125, RNF152, RNF208, RORA, RRS1, RTP3, S100A12, S100P, SCD, SCUBE1, SDC4, SEC14L2, SEC14L4, SELENBP1, SERPINA4, SERPINA5, SERPIND1, SERPINE1, SERTAD1, SGCB, SHBG, SIGIRR, SIK1, SIM1, SIPA1L2, SLC10A1, SLC16A1, SLC16A11, SLC16A13, SLC19A1, SLC19A2, SLC1A2, SLC22A7, SLC25A1, SLC25A10, SLC25A18, SLC25A20, SLC25A25, SLC26A1, SLC29A4, SLC33A2, SLC38A2, SLC38A3, SLC39A5, SLC46A3, SLC5A6, SLC6A12, SLC6A2, SLCO1A2, SLITRK3, SOCS1, SOCS2, SOCS3, SOD2, SORCS2, SPATA18, SPINK1, SPP1, SPTLC3, SQLE, SRD5A2, STAP2, STMN2, STRN3, SULF2, SUSD2, SYBU, SYT7, TADA1, TAPBPL, TCAP, TCEA2, TCIM, TF, THBS1, THRSP, THY1, TIPARP, TKFC, TM7SF2, TMEM121, TMEM139, TMEM150B, TMEM154, TMEM169, TMEM233, TMEM45B, TMEM63A, TMEM98, TMPRSS6, TNFSF10, TNNC2, TP53I3, TREH, TREM2, TRIB1, TSC22D2, TSC22D3, TSPAN13, TSPAN17, TUBB6, TYMS, UBA7, UBD, UGT1A6, UGT2A3, UGT2B17, UGT2B4, UNC119B, UNC93A, UPP1, UROC1, VIL1, YRDC, ZAN, ZAR1, ZC3H12A, ZFAND5, ZFP36, ZFP36L2, ZG16, ZGPAT, ZNF331, ZWINT
